Paper: PMC4836068
Gene lists read by software from the paper's tables and supplementary files (Rummagene). Names were converted to human gene symbols, whatever the organism studied; row order is not kept.

Column: 12859_2016_Article_1012.nxml--Symbol
Caption: of the gene modules associated with a specific cell lineage. As shown in Table **1**  Over-represented CD molecules and cytokine receptors in immune cell type gene signaturesCD34CD300LBCD300LFCD33CXCR2CCR1CD101CD300LDCXCR1IFNLR1IL13RA1CD14CD44TNFRSF1ACD300ATNFRSF1BIL10RAIL17RACD68TNFRSF21CX3CR1CD244CD74XCR1CD19CD37CD38CD79ACD79BCD22CD55CD72CXCR5TNFRSF13BTNFRSF13CCD180CCR6CD200IL21RIL9RIL2RBIL12RB2CCR5CD97IL12RB1IL18RAPCMKLR1IL18R1IL27RACD6CD2CD5CD4CD28CD3DCD3ETNFRSF25
Genes (56): CD300LB TNFRSF13C CD68 CD300LD CD14 CD37 XCR1 CXCR2 IL17RA IL12RB1 IL18RAP IL21R CCR5 CD101 CD3E CD79B CD28 CX3CR1 CD3D CD34 IFNLR1 CD79A IL27RA CD4 CD180 IL18R1 IL9R CD6 CD74 TNFRSF25 CD33 CD300LF CD72 CCR1 IL10RA CD55 CMKLR1 TNFRSF13B CD19 IL2RB TNFRSF21 CXCR5 CD300A CCR6 CD200 TNFRSF1A CD5 TNFRSF1B IL12RB2 CD22 CD2 CD244 IL13RA1 CXCR1 CD44 CD38

Column: 12859_2016_1012_MOESM2_ESM.xlsx-Suppl_Table3-Drug_Target
Genes (126): MTOR CTSS IFNAR1 GRIN2D RYR1 TLR4 CNR2 CD22 CHRM5 ANXA1 ADORA2B IL1R1 LTB4R HRH1 RARG REL IL2RA PIK3CD KCNA2 CHRM4 GRIN2C KCNA3 FCER2 IFNG CHRM3 ITGAL CD4 SELL NR3C1 SERPINE1 MMP9 NR3C2 TNF IL4 ADORA3 SV2A GLP1R IL17A IL12A IMPDH2 GRIN2B IL12B PTAFR IL15 CNR1 ESR2 IL13 IL4R CCR1 C5 TNFSF13 CASP9 CXCL10 ITGA4 IL6 KCNA1 RARB CASP1 IL5 PDE3A S1PR1 CD2 CCR5 CASP3 KCNMA1 PLA2G1B TNFRSF13C TACR3 FLT3 ADRB2 DRD2 CXCR1 GRIN2A ACHE VDR CXCR2 SCN5A S1PR5 MAPK9 RELA SCN10A JAK2 AR NOS2 IFNA2 CA9 CASP8 VCAM1 IL5RA NTRK1 CASP7 IFNAR2 CD3E IL1A CSF2 PLCB1 HTR1A F8 CA2 PTGS2 CYSLTR1 CXCL8 CHRM2 TACR1 IL1B HTR2B CD80 TNFSF13B KCNH2 MAP2K2 TGFB1 CCR9 CCR2 MAP2K1 ELANE CHRM1 JAK1 GRIN1 IKBKB TGFBR2 FAS PTGDR2 MAPK14 ITGB2 CD40LG JAK3
